Paper: PMC12664489
Source: Rummagene, which extracts columns of genes from supplementary tables. Genes are given as human symbols even where the study used another organism, and not in the table's order.

Column: mmc6.xlsx-Sheet1-Supplementary_Table_5_Core_gene_set_associated_with_tumor-specific_super-enhancers_and_JQ1_sensitivity_in_HPV-positive_HNSCC
Genes (91): AAK1, AJM1, ARHGAP23, BRCA1, CASKIN2, CBS, CDC20, CDC25B, CDC25C, CDCA5, CELSR1, CENPA, CENPI, CENPP, CGAS, CHAF1A, CHDH, CMIP, DBNDD2, DIAPH3, DLG5, DOT1L, E2F1, EDARADD, EFS, EMP2, ETV1, FAT2, FHAD1, FKBP10, FST, GBX1, GTF2IRD1, HASPIN, HIP1, HMX2, ICAM1, ICAM5, IRX3, ITGB4, ITPR3, KCTD15, KIF14, KIF15, KIF20A, KLHL35, LAMA5, LDLR, LRFN4, MBD6, MDC1, MOCOS, MYO19, NAV1, NCAPG, NCOA6, NES, NEURL1B, NID1, NOTCH1, NRP2, NUP62, POLD1, POLR1A, POM121C, PPARGC1B, PRDM13, PTPRF, RAB36, RAB42, RACGAP1, RAD51, RAD51AP1, ROR2, RYR1, SAPCD2, SHH, SPC24, SPTB, STEEP1, TCF19, TCF7L2, TCHH, TM4SF1, TNNT1, TRAIP, UBE2C, USP42, WDR62, ZNF532, ZNF541

Column: mmc6.xlsx-Sheet1-Unnamed_1
Genes (88): AAK1, AJM1, BRCA1, CASKIN2, CBS, CDC20, CDC25B, CDC25C, CDCA5, CELSR1, CENPA, CENPI, CENPP, CGAS, CHAF1A, CHDH, CMIP, DBNDD2, DIAPH3, DLG5, DOT1L, E2F1, EDARADD, EFS, EMP2, ETV1, FAT2, FHAD1, FKBP10, FST, GBX1, GTF2IRD1, HASPIN, HIP1, HMX2, ICAM1, ICAM5, IRX3, ITGB4, ITPR3, KCTD15, KIF14, KIF15, KIF20A, KLHL35, LAMA5, LDLR, LRFN4, MBD6, MDC1, MOCOS, NAV1, NCAPG, NCOA6, NES, NEURL1B, NID1, NOTCH1, NRP2, NUP62, POLD1, POLR1A, PPARGC1B, PRDM13, PTPRF, RAB36, RAB42, RACGAP1, RAD51, RAD51AP1, ROR2, RYR1, SAPCD2, SHH, SPC24, SPTB, STEEP1, TCF19, TCF7L2, TCHH, TM4SF1, TNNT1, TRAIP, UBE2C, USP42, WDR62, ZNF532, ZNF541
